Paper: PMC5982774
Gene lists read by software from the paper's tables and supplementary files (Rummagene). Names were converted to human gene symbols, whatever the organism studied; row order is not kept.

Column: oncotarget-09-25206-s008.xlsx-Sheet1-Unnamed_1
Genes (80): AASDHPPT, ACAA2, ACAT1, ACAT2, ACTB, ACTN2, AHCY, AK1, AKAP12, ALDOA, ANXA2, BPNT1, CAP1, CAP2, CFL2, CKB, CKM, CNN3, CRMP1, DBN1, DDB1, DES, DHX15, DPYSL2, EIF3H, FASN, FLNA, FLNB, FLNC, FSCN1, GATM, GDI1, GOT2, GPI, HADH, HDGF, HSPA4, HSPA9, HSPB1, HSPD1, HSPE1, IDH2, IQGAP1, KLHL41, LDHB, MARCKS, MTHFD1, MYH9, MYL1, MYL4, NEB, NES, NPEPPS, NRBP1, PA2G4, PC, PDLIM3, PGM1, PPIA, PRDX6, PRKAR1A, RBP1, RO60, RPSA, RTN4, SET, SMC4, SPTBN1, SRL, STAT3, TMX1, TPI1, TPM2, TPM3, TRIM72, TUFM, UCHL1, UNC45B, VIM, WARS1

Column: oncotarget-09-25206-s009.xlsx-Sheet1-Unnamed_3
Caption: derived from each transfected ARMS cell line were analyzed using the i-TRAQ method and **8**
Genes (53): ABAT, ACAA2, ACTB, ACTN2, AIFM1, AKAP12, ALDOA, CALU, CDC42, CFL2, CIAPIN1, CKB, CKM, CNN3, CRMP1, CRYAB, CTNNBL1, DES, DNAJA1, DPYSL5, ECHS1, EFHD2, EZR, FBL, FDFT1, FLNC, GCA, GDI1, HMGB2, HSPA4, HSPB1, KLHL41, LMNA, MCM4, MYL4, NES, PDCD6IP, PLIN3, PRDX6, PSAP, PSMA1, PSMC1, QPRT, RAP1GDS1, RBP1, RCN1, RTN4, SET, SPATS2L, TPM2, TPM3, TPPP3, UNC45B

Column: oncotarget-09-25206-s007.xlsx-Sheet1-Unnamed_1
Genes (116): ABAT, ACLY, ACTN1, ACTN2, ACTN4, ALDH9A1, ALDOA, ANXA5, ANXA6, BANF1, BTF3L4, CALU, CAP1, CAPN2, CCT2, CCT3, CCT5, CCT6A, CCT7, CCT8, CD63, CFL1, CFL2, CLTA, CLTC, CNN3, COLGALT1, CRYAB, CSE1L, DNAJC7, DPYSL2, DSTN, EIF5, ENO1, EPRS1, ESYT1, FKBP10, FLNA, FLNC, GAPDH, GFPT1, GLO1, GPI, GPS1, GRPEL1, HMGB2, HNRNPC, HSPA5, HSPD1, HSPH1, IQGAP1, JAM3, KANK4, KPNB1, LAP3, LASP1, MAPRE1, MARCKS, MCM4, MCM6, MSN, MYH9, NASP, NCBP1, NOLC1, NQO1, NUCLEOLIN, P4HA1, P4HB, PAICS, PAK2, PAPSS1, PARK7, PBK, PC, PEA15, PFKM, PGLS, PLIN3, PLS3, PPIB, PPP2R1A, PRDX6, PRRC2C, PTGES3, PTPN1, RAD23B, RAN, RO60, S100A11, SEC23A, SEC31A, SERBP1, SIRT2, SNRPD1, SPTAN1, SPTBN1, SSB, SSRP1, STAT3, SUGT1, TAGLN, TBCA, TCP1, TKT, TLN1, TMSB10, TPM1, TUBB4B, TXNRD1, UBE2I, UBE2V1, UCHL5, USO1, VCL, WARS1

Column: oncotarget-09-25206.nxml--Symbol
Caption: Four ARMS cell lines were transfected with 2 different siRNA targeted for PAX3-FOXO**1**  List of proteins related to the PAX3/FOXO3 fusion gene, determined based on data-miningMT1XRPL35BANF1RPS6RPL26FBLGLUD1RPL6NONOCNBPHSP90AA1HSPA1ATPM3DNAJC7TCP1CCT5EEF2DYNC1H1HDGFXRCC6GPS1ESYT1AKR1B1FLNCP4HBANXA5PPP2R1AFDFT1CAP2PGDCLIC1CD63DBI
Genes (33): AKR1B1, ANXA5, BANF1, CAP2, CCT5, CD63, CLIC1, CNBP, DBI, DNAJC7, DYNC1H1, EEF2, ESYT1, FBL, FDFT1, FLNC, GLUD1, GPS1, HDGF, HSP90AA1, HSPA1A, MT1X, NONO, P4HB, PGD, PPP2R1A, RPL26, RPL35, RPL6, RPS6, TCP1, TPM3, XRCC6

Column: oncotarget-09-25206-s006.xlsx-Sheet1-Unnamed_1
Genes (148): ABCE1, ACLY, ACO2, ACTC1, ACTN1, ACTN4, AHNAK, AKR1B1, ALDOA, ANXA5, ARPC4, ATP1A1, ATP5F1B, ATP5PB, ATP6V1A, BANF1, BCL2L13, BIN1, CAP1, CCAR2, CCT2, CCT5, CCT8, CDC42, CFL2, CKB, CLTA, CLTC, CNN2, CNN3, COLGALT1, CORO7, CSE1L, DDB1, DLD, DPYSL2, ECH1, ECI1, EFTUD2, EIF4A2, ENO1, ESYT1, FKBP7, FKBP9, FLNA, FLNC, FSCN1, GAPDH, GATM, GFPT1, GPI, GPS1, GRPEL1, GSPT1, GSTO1, H1-5, HERC4, HEXA, HSPA5, HSPA9, HSPB1, HSPD1, HSPH1, IARS2, IDH2, ILF2, IQGAP1, KLHL41, KPNB1, LAMC1, LAP3, LDHA, LRPPRC, MACF1, MAGOHB, MAP1A, MAP4, MDH2, MTHFD1, MTPN, MYH9, NCAM1, NCAPD2, NES, NOLC1, NPEPPS, NPLOC4, NPM1, NSF, NUCLEOLIN, P4HA2, P4HB, PAICS, PAK2, PAPSS1, PARK7, PCNA, PEBP1, PFKM, PGD, PLOD3, PLS3, PRDX6, PRKAR1A, PSAP, PYGB, RAP1GDS1, RCN1, RCN2, RPL7A, RPN1, RUVBL1, S100A11, SEC24D, SEC31A, SERBP1, SF3A3, SHMT2, SLC3A2, SMYD1, SNRNP200, SNRPD2, SPATS2L, SPTAN1, SPTBN1, SSRP1, SUGT1, SUPT16H, TAGLN, TFRC, TKT, TLN1, TMED2, TPM1, TPM2, TRIM28, TRIM72, TSN, TUBB, TUBB2B, TUBB6, UBE2V1, UCHL5, UFD1, UNC45B, VCL, VIM, WARS1

Column: oncotarget-09-25206-s002.xlsx-Sheet1-Unnamed_1
Caption: 8 distinct protein profiles were observed, in which 1,300–2,400 proteins showed altered expression levels (**Supplementary Tables 1**)
Genes (99): A2M, ACLY, ACTC1, AKR1B1, ANP32E, ARRB1, BSG, BTF3, CD63, CDK1, CDV3, CFL2, CIAPIN1, CKB, CLIC1, CMPK1, CNBP, CNN3, COPB2, COPS4, CSE1L, CYB5R3, DBI, DBN1, DCX, DNAJC8, FKBP10, FLNC, GDI1, GLO1, GLUD1, HADH, HADHA, HARS1, HNRNPA3, HSPA5, HSPB1, MAGED2, MT1X, MYH10, MYH9, MYL6, NAE1, NES, NONO, NPEPPS, NSUN2, NUCLEOLIN, NUTF2, OGA, PABPC4, PGD, PLS3, PPP1R7, PPP2R1A, PRDX6, PRKACA, PSMC2, PSMC3, PSMD6, PSME2, RANGAP1, RBP1, RPL10, RPL10A, RPL12, RPL13, RPL13A, RPL18, RPL21, RPL26, RPL27A, RPL3, RPL34, RPL35A, RPL4, RPL5, RPL6, RPL7A, RPLP0, RPS10, RPS11, RPS16, RPS20, RPS23, RPS7, RPSA, S100A13, SCRN1, SERBP1, SF1, TAGLN2, TCP1, TPPP3, TRMT61A, TUBA1C, USO1, VCL, XRCC6

Column: oncotarget-09-25206-s010.xlsx-Sheet1-Unnamed_1
Caption: narrowed down the protein lists to 107 consistently upregulated and 114 consistently downregulated proteins (**Supplementary Table 9**)
Genes (220): A2M, ABAT, ACAA2, ACLY, ACO2, ACTB, ACTC1, ACTN1, ACTN2, ACTN4, AHNAK, AK1, AKAP12, AKR1B1, ALB, ALDOA, ANXA2, ANXA5, ANXA6, ARRB1, ASS1, ATIC, ATP5F1A, BANF1, BIN1, BSG, CAD, CALU, CANX, CAP1, CAP2, CCT2, CCT3, CCT4, CCT5, CCT8, CD63, CDK1, CFL2, CKB, CKM, CLIC1, CLTA, CLTC, CNBP, CNN2, CNN3, COLGALT1, CORO7, CRMP1, CRYAB, DBI, DBN1, DDB1, DES, DNAJC7, DYNC1H1, ECHS1, EEF2, EFHD2, EIF3H, EIF4A1, ENO1, ESYT1, FBL, FDFT1, FKBP4, FLNC, FSCN1, GAPDH, GFPT1, GLUD1, GMPS, GPI, GPS1, GRPEL1, HADH, HADHA, HARS1, HDGF, HMGB2, HNRNPM, HNRNPU, HSP90AA1, HSPA1A, HSPA4, HSPB1, HSPH1, IDH2, IGF2BP1, KLHL41, KPNA2, KPNB1, LRPPRC, MACF1, MAGED2, MCM4, MCM6, MSN, MT1X, MYH10, MYL1, MYL4, NAGK, NCAM1, NOLC1, NONO, NPM1, NSF, NSUN2, NUCLEOLIN, NUDC, NUTF2, P4HB, PA2G4, PAICS, PAK2, PAPSS1, PARK7, PC, PCNA, PDIA3, PDIA6, PFKM, PGD, PGM1, PLD3, PLIN3, PLS3, PPP2R1A, PRDX6, PRKAR1A, PSAT1, PSMC2, PSME2, PTGES3, QPRT, RAB6A, RACK1, RAD23B, RAP1GDS1, RBP1, RO60, RPL10, RPL10A, RPL12, RPL13, RPL13A, RPL14, RPL15, RPL17, RPL18, RPL19, RPL21, RPL23A, RPL24, RPL26, RPL27, RPL27A, RPL3, RPL30, RPL34, RPL35, RPL35A, RPL4, RPL5, RPL6, RPL7, RPL7A, RPLP0, RPLP2, RPS10, RPS11, RPS12, RPS13, RPS16, RPS17, RPS18, RPS20, RPS23, RPS3A, RPS4X, RPS5, RPS6, RPS7, RPS8, RPSA, RTN4, S100A11, S100A13, SCRIB, SEC31A, SERBP1, SERPINH1, SET, SHMT2, SPTAN1, SRL, SSRP1, STAT3, SUGT1, TAGLN, TCP1, TLN1, TPM1, TPM2, TPM3, TPPP3, TRIM72, TSN, TUBA1C, TUBB6, TXN, UBE2V1, UCHL5, UNC45B, USO1, VCL, WARS1, XRCC6

Column: oncotarget-09-25206-s005.xlsx-Sheet1-Unnamed_1
Genes (151): A2M, ACLY, ACO2, ACTC1, ACTR3, AHNAK, AK1, AKR1B1, ALB, ALDOA, ANXA2, ASS1, ATIC, ATP5F1A, BIN1, BSG, CAD, CALU, CANX, CAP2, CASP7, CCT2, CCT4, CCT5, CCT8, CDK6, CFL2, CKB, CKM, CLTC, CNBP, CNN3, CSE1L, DARS1, DBI, DDB1, DES, DLD, DYNC1H1, ECHS1, EFHD2, EIF4A1, ENAH, FKBP10, FKBP4, FLNC, GART, GFPT1, GMPS, GNAS, HADHA, HNRNPM, HNRNPU, HSP90AA1, HSPA1A, HSPA9, HSPB1, HSPD1, HSPH1, IDH2, IGF2BP1, KLHL41, KPNA2, LDHA, LRPPRC, MACF1, MAGED2, MAP1B, MARCKS, MCM6, MCM7, MSN, MTHFD1, MYL1, MYL4, MYL6B, NAGK, NCAM1, NCAPD2, NES, NPEPPS, NPM1, NUCLEOLIN, NUDC, P4HB, PA2G4, PCNA, PDIA3, PDIA6, PDLIM3, PFKM, PLD3, PLIN3, PLS3, PRDX6, PSAT1, PSMD2, PSME1, PTGES3, QPRT, RAB6A, RACK1, RPL10A, RPL12, RPL13, RPL13A, RPL14, RPL15, RPL17, RPL18A, RPL19, RPL21, RPL23A, RPL24, RPL26, RPL27, RPL3, RPL30, RPL35, RPL4, RPL5, RPL7, RPL9, RPLP2, RPS10, RPS12, RPS13, RPS16, RPS17, RPS18, RPS3A, RPS4X, RPS5, RPS6, RPS7, RPS8, RPS9, SAR1A, SCRIB, SERBP1, SERPINH1, SHMT2, SPTAN1, SPTBN1, TCP1, TUBB6, TWF2, TXN, UNC45B, VCL, VCP

Column: oncotarget-09-25206-s003.xlsx-Sheet1-Unnamed_2
Genes (92): A2M, ACLY, ACTC1, AKR1B1, ANXA1, ANXA6, ARF3, ARRB1, BCAP31, CANX, CD63, CDK1, CFL2, CIAPIN1, CKB, CLIC1, CLIC4, CORO7, DBI, DBN1, EEF1G, EIF3H, FBL, FN3KRP, GBF1, GDI1, GLO1, GLUD1, GTF2I, HACD3, HARS1, HINT2, HNRNPM, MAPK1, MB, MT1X, MYH10, NES, NONO, NPEPPS, NSFL1C, NSUN2, NUCLEOLIN, NUTF2, PA2G4, PAFAH1B3, PGD, PLS3, PPP2R1A, PRDX5, PSMB7, PSMC2, PSME2, RAB2A, RBP1, RPL10, RPL10A, RPL12, RPL13, RPL13A, RPL14, RPL18, RPL21, RPL26, RPL27A, RPL3, RPL34, RPL35A, RPL4, RPL5, RPL7A, RPS10, RPS11, RPS15, RPS16, RPS19, RPS20, RPS3A, RPS5, RPS6, RPSA, S100A13, S100A6, SERBP1, TLN1, TP53I3, TPPP3, TUBA1C, VAPB, VCL, VTA1, XRCC6

Column: oncotarget-09-25206-s004.xlsx-Sheet1-Unnamed_1
Genes (194): A2M, AAMP, ACLY, ACO2, ACOX1, ACTC1, ACTG1, AHNAK, AK1, AKR1B1, ALB, ALDH1B1, ALDOA, ANXA2, APOBEC2, ARPC2, ASNS, ASS1, ATIC, ATP5F1A, BIN1, BSG, CAD, CANX, CAP2, CCT2, CCT3, CCT4, CCT5, CCT8, CFL2, CKB, CKM, CLTA, CLTC, CNDP2, CNN2, CNN3, COMT, COPA, CORO7, CSE1L, DBI, DBN1, DDB1, DES, DNAJC7, DNM1L, DYNC1H1, ECHS1, EEF1A1, EEF2, EFHD2, EIF2S3, EIF4A1, ENO3, FDFT1, FERMT2, FKBP4, FLNA, FLNC, GFPT1, GMPS, HADH, HADHA, HDGF, HNRNPC, HNRNPM, HNRNPU, HSP90AA1, HSPA1A, HSPA5, HSPB1, HSPD1, HSPH1, IDH2, IGF2BP1, IMPDH2, ISG15, KLHL41, KPNA2, LASP1, LRPPRC, MACF1, MAGED2, MAP4, MARCKS, MCM4, MCM6, MTHFD1, MYH9, MYL1, MYL4, MYL6, NAGK, NCAM1, NES, NIPSNAP3A, NPM1, NSF, NUCLEOLIN, NUDC, P4HB, PA2G4, PABPC1, PAICS, PCNA, PDCD5, PDIA3, PDIA6, PDLIM3, PDLIM4, PFAS, PFKM, PGD, PGM1, PKM, PLD3, PLIN3, PLS3, PRDX2, PRDX6, PRKAR1A, PSAT1, PSME2, PTGES3, QPRT, RAB6A, RACK1, RAD23B, RCN1, RPL10, RPL10A, RPL12, RPL13, RPL13A, RPL15, RPL17, RPL19, RPL21, RPL23, RPL23A, RPL24, RPL27, RPL3, RPL30, RPL35, RPL4, RPL5, RPL6, RPL7, RPL8, RPLP0, RPLP2, RPS10, RPS11, RPS12, RPS13, RPS16, RPS17, RPS18, RPS23, RPS25, RPS3A, RPS4X, RPS5, RPS7, RPS8, RPSA, S100A11, SCRIB, SERBP1, SERPINH1, SET, SHMT2, SPTAN1, SPTBN1, SRL, TCP1, TKT, TLN1, TPM2, TSN, TTLL12, TUBB6, TXN, TXNRD1, UGP2, UNC45B, VCL, XPNPEP1, YBX1, YWHAE, YWHAZ
